Paper: PMC4460625
Source: Rummagene, which extracts columns of genes from supplementary tables. Genes are given as human symbols even where the study used another organism, and not in the table's order.

Column: 1755-8794-8-S2-S11-S6.txt--Unnamed_0
Caption: Additional file 6Supplementary Dataset 6.txt  Click here for file
Genes (140): ACTB, ADAM9, ADGRB2, AR, AREG, ARL2BP, ARL3, ATR, BAG1, BCAR3, BCAS1, BLOC1S6, BTG2, C2, CACNA1E, CCL13, CCNA2, CCNE2, CD24, CD44, CD47, CDK2AP1, CEBPE, CELSR3, CFD, CFTR, CLU, COL4A5, COL6A1, COMP, CPNE2, CUL4A, CXCL1, CXXC5, DBN1, DUSP4, DUSP6, EEF1D, EIF4B, ELF1, ERMAP, EXO1, F13A1, F2R, FANCA, FANCE, FBP1, FN1, FOS, GALNT10, GLRB, GLS2, GTF3C1, ICAM2, IFI16, IFIT1, IFNAR1, IFT38, ITGA6, ITGB5, KPNA2, LIMK2, LMNB1, LMO2, LOX, LPL, MDFI, MID1, MMP1, MMP2, MMP3, MSN, MSR1, MUC1, MYB, MYBL2, MYC, NDRG1, NPDC1, NQO1, NRAS, NRIP1, OCA2, OPTN, PABPC1, PCNX4, PDCD4, PDLIM5, PGM1, PKIB, PLA2G4A, PLCG2, PLEK, PPP2R5A, PRSS23, PSMB1, PTPN13, PYCARD, QPCT, RAD51, RCC1, RECK, RFC1, RGS3, RINT1, RPL24, RRM2, S100A14, S100A16, S100A6, S100B, S100P, SEMA3A, SEMA3B, SERPINA3, SLC25A6, SMAD5, SOD1, SOD2, SOX9, SPARC, STEAP3, STX4, TARS1, TBXT, TCF12, TIMP4, TOP2A, TRIP6, TRO, TSPAN1, TUBB3, TXNIP, WNT5A, WWP1, XBP1, XPOT, ZAP70, ZFYVE9, ZNG1B

Column: 1755-8794-8-S2-S11-S4.txt--N
Caption: Additional file 4Supplementary Dataset 4.txt  Click here for file
Genes (11): ACTR2, COX17, CREB1, DLG3, SF3A1, SLC9A7, TBL3, TSC22D1, TTN, TXN, WDR1

Column: 1755-8794-8-S2-S11-S2.txt--Unnamed_0
Caption: Additional file 2Supplementary Dataset 2.txt  Click here for file
Genes (18): ANXA1, BGN, BTF3, ECT2, ELK4, ENTREP1, EVL, FN1, HOXB9, ITGA6, JUN, NCAPG2, SAA2, SMG5, SNX27, ST13, TOMM70, ZWINT
